Paper: PMC11358764
Source: Rummagene, which extracts columns of genes from supplementary tables. Genes are given as human symbols even where the study used another organism, and not in the table's order.

Column: CTS-17-e70017-s001.pdf-0-Gene
Genes (7): CACNA1S, CYP4F2, G6PD, HLA-A, HLA-B, RYR1, VKORC1

Column: CTS-17-e70017-s001.pdf-2-Group
Genes (13): CACNA1S, CYP2B6, CYP2C19, CYP2C9, CYP2D6, CYP3A5, DPYD, G6PD, NUDT15, RYR1, SLCO1B1, TPMT, UGT1A1

Column: CTS-17-e70017-s001.pdf-6-Unnamed_0
Genes (18): ABCG2, CACNA1S, CYP2B6, CYP2C19, CYP2C9, CYP2D6, CYP3A5, CYP4F2, DPYD, G6PD, HLA-A, HLA-B, NUDT15, RYR1, SLCO1B1, TPMT, UGT1A1, VKORC1
